Paper: PMC12879440
Source: Rummagene, which extracts columns of genes from supplementary tables. Genes are given as human symbols even where the study used another organism, and not in the table's order.

Column: 12931_2025_3478_MOESM1_ESM.docx-3-Genes_name
Genes (9): ACTA2, ACTB, BAX, BCL2, CASP3, CASP9, COL1A1, FN1, SFTPA1
